Paper: PMC9822106 (part 164 of 178)
Source: Rummagene, which extracts columns of genes from supplementary tables. Genes are given as human symbols even where the study used another organism, and not in the table's order.

Column: pcbi.1010761.s009.xlsx-Fib_GEMs-V4003
Genes (16): CSGALNACT2, PIBF1, ETV2, ZSCAN12, TBPL1, PGAP3, NOTCH1, AKT3, RASA2, RPL23A, ORC4, FRMD8, QTGAL, ASAP1, LRRC28, RHOB

Column: pcbi.1010761.s009.xlsx-Fib_GEMs-V4004
Genes (15): SELENOM, MYO6, GM2A, ZNF567, DHX57, CHFR, AHI1, FKBP11, MAP3K12, SLFN13, SCN3B, KLHL26, KRT17, PLAUR, SERTAD3

Column: pcbi.1010761.s009.xlsx-Fib_GEMs-V4005
Genes (17): SGF29, KRT6B, SHC1, MTERF1, EMSY, MMP2, NPAT, CAMK2D, BRICD5, DYRK1B, IFIT1, FAS, ACKR4, SLCO3A1, PHF2, SESTD1, ZNF329

Column: pcbi.1010761.s009.xlsx-Fib_GEMs-V4006
Genes (16): P2RY11, ZNF331, CLCN7, FASLG, OSBPL7, PGAP1, IL1R1, HEMK1, PBX3, FGD3, ARID3A, ENPP2, KIF21B, HEPHL1, KDM6A, PRKACB

Column: pcbi.1010761.s009.xlsx-Fib_GEMs-V4007
Genes (16): TTC38, AP5M1, SLC35A1, NT5C3A, PRKX, TARS3, PRMT2IP, KICS2, TMOD1, CWC25, LRP2BP, TENT4B, WRN, D2HGDH, ZMIZ1, HBA1

Column: pcbi.1010761.s009.xlsx-Fib_GEMs-V4008
Genes (16): MIA3, AKR1C1, FAP, PAPPA, CACNA2D4, MEF2D, RPRD1A, INPP5F, GPS2, GABPB2, COQ10A, TRIM59, TMED5, ZNF595, CNST, ZNF780B

Column: pcbi.1010761.s009.xlsx-Fib_GEMs-V4009
Genes (14): METTL15, ZDHHC6, SIMC1, TBKBP1, RBM12B, HAUS3, TSPAN4, CYB5R1, SERINC5, WWTR1, CARS2, ZBTB14, FLVCR1, MT1G

Column: pcbi.1010761.s009.xlsx-Fib_GEMs-V4010
Genes (16): C3AR1, ZC2HC1C, AGFG2, C2orf42, TOGARAM1, SUPV3L1, TTC7A, APBB3, IFRD1, RNPC3, CCDC144A, PHACTR1, ZCCHC24, LYNX1, ZNF439, HAL

Column: pcbi.1010761.s009.xlsx-Fib_GEMs-V4011
Genes (17): C6orf136, OAS1, CRADD, KPNA2, HINFP, ZFAT, SULT1A3, DAB2, SHISA2, PAN3, UBLCP1, CHERP, RPP21, ORC2, ZNF385A, ZNF384, CRABP1

Column: pcbi.1010761.s009.xlsx-Fib_GEMs-V4012
Genes (16): ZMYM5, PREX1, ZBTB26, RFX1, OSBPL5, DIPK2A, KDM2B, NPIPB4, RAB33B, CLCN6, TNIP3, SYTL3, SGSM3, VPS52, DPYD, PRPS1

Column: pcbi.1010761.s009.xlsx-Fib_GEMs-V4013
Genes (15): SCN3B, COL10A1, PHTF2, SLC45A3, GOLGA8B, PDP1, TTC38, RHPN1, COL18A1, ATF2, ACTA2, TENT4B, KDM6B, FMOD, SMAD7

Column: pcbi.1010761.s009.xlsx-Fib_GEMs-V4014
Genes (17): BORCS6, ANKRD13A, ETV7, ATF7IP2, CCDC159, ENGASE, WASHC4, NINJ2, ZSWIM1, RPGR, NFIB, SAMD9L, FAM53C, AJM1, FBLN2, B3GALT4, S1PR1

Column: pcbi.1010761.s009.xlsx-Fib_GEMs-V4015
Genes (16): EML3, ZNF568, PCNX1, C9orf72, ACP6, ADAM17, CSRP2, AGO2, PLEKHM1, IRAK3, TMEM244, FOXN2, DUSP2, SEMA3B, WDR76, DLG1

Column: pcbi.1010761.s009.xlsx-Fib_GEMs-V4016
Genes (18): USP33, EID2B, ZNF571, NPIPB15, GNB4, ASPN, TUBD1, MYL9, DIABLO, SLC17A5, TBC1D19, UCHL1, SERPINB8, CXCL3, CDS2, CLSTN3, NPEPL1, COCH

Column: pcbi.1010761.s009.xlsx-Fib_GEMs-V4017
Genes (17): SLC49A3, KCNE1, MR1, ZNF439, TMEM191B, ZNF101, ENPEP, TNFRSF12A, RNF24, RALGDS, GDF11, HEXD, TSPAN4, LPIN2, ACP6, PIEZO1, TNNC1

Column: pcbi.1010761.s009.xlsx-Fib_GEMs-V4018
Genes (15): ZBTB49, AZI2, GTF3C1, TIFA, C6orf47, ZNF493, KLHL2, RSKR, ZBTB11, PIDD1, CD40, ARL5B, TNKS, YJU2B, H2AC6

Column: pcbi.1010761.s009.xlsx-Fib_GEMs-V4019
Genes (15): AOPEP, SAMTOR, ZNF142, ARL17B, TSPAN1, NCOA3, SLC35E2B, SUZ12, SP3, KBTBD8, EDN2, ZNF516, ARIH1, ARB2A, PSTPIP2

Column: pcbi.1010761.s009.xlsx-Fib_GEMs-V4020
Genes (14): EHMT2, CCDC159, RND3, DGKQ, ZEB2, RIPK2, IL11, DRAM1, ARHGEF2, RNF170, MLH3, LOXL1, IRF7, ZNF227

Column: pcbi.1010761.s009.xlsx-Fib_GEMs-V4021
Genes (17): SLC7A11, FBXO38, ZNF583, PDE7B, WDR7, C1GALT1, MAML1, SERPINE1, CLDN1, ANTXR2, SFR1, PXYLP1, D2HGDH, SC5D, CDKN1A, HOPX, ZNF92

Column: pcbi.1010761.s009.xlsx-Fib_GEMs-V4022
Genes (18): FOXN2, COL4A1, MSH3, TUBA1C, MED16, SOBP, GCNT2, RAB21, ARHGAP29, SMG7, KIF13A, SNAI2, PDLIM4, SERPINB9, USP19, ZNF318, DIABLO, NCOA7

Column: pcbi.1010761.s009.xlsx-Fib_GEMs-V4023
Genes (18): ZNF517, PPIP5K2, ADHFE1, DDX60L, KLHL8, ZNF142, RAI14, IL36RN, PUM1, WDR26, CEP126, TIRAP, RELCH, CITED2, MGA, NID1, CHORDC1, PRRX1

Column: pcbi.1010761.s009.xlsx-Fib_GEMs-V4024
Genes (18): FICD, CCSAP, PECAM1, SNAPC4, LRP1, SOCS2, ANKRD17, ZXDA, CDA, LTBP4, CHML, BST1, PIKFYVE, USP7, ZNF445, C10orf95, WDR48, LAIR2

Column: pcbi.1010761.s009.xlsx-Fib_GEMs-V4025
Genes (17): CUL5, VPS13D, ZNF2, IL17RA, MAP3K5, GPALPP1, GNB5, YJU2B, CFAP410, ACVRL1, IGFLR1, ZC3H12A, ZBTB33, PRKACB, C21orf91, ORC2, SNN

Column: pcbi.1010761.s009.xlsx-Fib_GEMs-V4026
Genes (18): RANBP9, CISH, SLC7A6, RREB1, DHX40, RHOQ, HEATR1, TDP1, NR3C1, SNX9, GRHL1, ZNF514, C9orf72, PTX3, SPNS3, FUOM, ZNF841, MIA2

Column: pcbi.1010761.s009.xlsx-Fib_GEMs-V4027
Genes (15): SLMAP, PSAP, RAB30, IFT38, SPIB, MICAL1, TPRN, GPR84, VCPIP1, RTKN2, POLR2A, ARL17A, BMF, FHIP1B, ABCA2

Column: pcbi.1010761.s009.xlsx-Fib_GEMs-V4028
Genes (16): ZNF568, TNFRSF1B, CFAP410, CD55, ZDHHC7, ARAP1, NUPR1, DUS2, PPP6R3, ZNF254, POLR3E, RPRD2, ZNF394, ALDH5A1, AZGP1, PLXNA3

Column: pcbi.1010761.s009.xlsx-Fib_GEMs-V4029
Genes (18): RHOV, MKNK1, PRRC2B, PARP8, FAXDC2, RFX2, PCYT1A, ZBTB7B, BDP1, FOS, ENO2, BRD1, SLC38A10, TCP11L2, MICU2, RETREG1, KLHL25, CLK2

Column: pcbi.1010761.s009.xlsx-Fib_GEMs-V4030
Genes (17): ARHGEF40, PPM1K, SLC16A4, ISG20L2, MAP2K7, DOCK10, MYOM2, LUM, PLEKHA1, RPP21, KDM3B, SCGB3A1, ZNF592, KPNA5, LTC4S, PPTC7, COL8A1

Column: pcbi.1010761.s009.xlsx-Fib_GEMs-V4031
Genes (15): DNAAF9, FADS3, EREG, NR4A1, CPPED1, SCYL2, ZNF684, VILL, TBXAS1, GPATCH1, ADAP1, HMG20A, DCP2, KRABD5, CCDC82

Column: pcbi.1010761.s009.xlsx-Fib_GEMs-V4032
Genes (19): FOXO1, ST3GAL1, ZNF652, BMP2K, CCAR2, YBX3, DPP8, MNMIP1, ZNF764, ZMYM5, YTHDF1, HEY1, KCNN4, STK24, MAP4K5, AKTIP, FTH1, SDR39U1, OTUD7A

Column: pcbi.1010761.s009.xlsx-Fib_GEMs-V4033
Genes (18): DCP1A, CTSZ, ZFX, ARMC7, LPIN2, MFGE8, DENND3, ZNF816, SLC24A1, ARMC2, ZNF121, SPHK2, ATP10D, LMTK3, KDM3A, OTUD1, BRD9, GNL3L

Column: pcbi.1010761.s009.xlsx-Fib_GEMs-V4034
Genes (15): MCM3AP, CTSL, CMTR2, TMSB15B, RANBP6, ALPK1, PLCE1, MYBL1, STAT6, SFXN5, KLHL25, BCAS4, PMEPA1, MRE11, MAP2K4

Column: pcbi.1010761.s009.xlsx-Fib_GEMs-V4035
Genes (18): TMEM41B, GSPT2, BNIP3, ARHGEF9, ZMYM6, GAS6, CREB5, VNN1, SOD3, CHUK, LRBA, BRCC3, CAPS, GLUL, RAPGEF6, CDK5RAP1, KIF21B, ZXDA

Column: pcbi.1010761.s009.xlsx-Fib_GEMs-V4036
Genes (19): PLK2, SERPINE2, SCX, ZNF8, SLC9A8, GTF2B, CCDC180, CLASP1, RASSF3, CHD3, CTBP2, RPTOR, SIK3, D2HGDH, TCOF1, IGFLR1, PTPRG, ARFGEF1, UXS1

Column: pcbi.1010761.s009.xlsx-Fib_GEMs-V4037
Genes (18): ZKSCAN1, APOL1, CLDN7, PRKCE, COL5A2, TAS2R14, IPMK, KIDINS220, PHF21A, NPIPA1, PDK3, BATF3, ITPR2, CCNB1, USP21, CA5B, ASAP1, ETV7

Column: pcbi.1010761.s009.xlsx-Fib_GEMs-V4038
Genes (16): GEMIN7, ZBED4, KAT8, REXO1, IKZF2, HACD4, SERPINE2, CXCL5, KCNQ1, DYRK1B, MMAA, PIK3C3, ATP8B2, TMEM87B, NAALADL1, TM4SF1

Column: pcbi.1010761.s009.xlsx-Fib_GEMs-V4039
Genes (17): BCKDHA, MMGT1, ZNF641, PGAP6, TIGD1, MIS18BP1, ORC2, COL1A2, DENND10, CAMK1D, MCF2L2, LINS1, INSIG1, CCDC50, GOLM2, MTA2, H2BC5

Column: pcbi.1010761.s009.xlsx-Fib_GEMs-V4040
Genes (18): CCL4L2, MRPL1, CRACR2A, SLC2A11, LRRC7, ZNF121, PLCB1, PUM2, GPR27, FCMR, SPOP, TMEM176B, LEF1, VPS37B, SEC24D, LIPA, PRRT2, WDR7

Column: pcbi.1010761.s009.xlsx-Fib_GEMs-V4041
Genes (18): TNXB, LIN7A, MTMR1, GADD45G, KLHL17, ZNF583, LGMN, SESTD1, RAB30, LIG4, EVI5L, PGGT1B, CLK2, FBXL4, C9orf72, SECISBP2L, CD34, BBS2

Column: pcbi.1010761.s009.xlsx-Fib_GEMs-V4042
Genes (15): PCYT1A, DUSP6, MCRIP2, SP140L, VCAN, ZBTB11, ZKSCAN1, CD55, DDIT4, TTC12, PDK3, NFIB, HBB, POU3F1, STK36

Column: pcbi.1010761.s009.xlsx-Fib_GEMs-V4043
Genes (16): DAPK2, ABCD1, AGAP9, TCF4, SLC38A12, FBXO34, AP1AR, ARMH3, CACNA1A, CNKSR3, ABHD3, LIG4, ASPSCR1, USP6, MICU2, LRRC32

Column: pcbi.1010761.s009.xlsx-Fib_GEMs-V4044
Genes (15): LDB2, POLM, CACNB1, ASPSCR1, RFTN1, IL1A, ZNF507, IKZF4, FIZ1, COX18, SMIM8, MYD88, TRAPPC11, WDFY3, MEFV

Column: pcbi.1010761.s009.xlsx-Fib_GEMs-V4045
Genes (16): TTC33, RBP7, ACP6, LY96, CPM, CNOT8, ASB8, DSTYK, DDHD1, INAFM1, SLC43A1, ZFAND4, NBPF14, YJEFN3, RXRB, C6orf47

Column: pcbi.1010761.s009.xlsx-Fib_GEMs-V4046
Genes (19): ELN, HSH2D, COG8, IKBKB, RUFY2, ZNF554, ZNF354B, CPQ, BCL2L1, ATP11B, PTGDS, ZNF44, ZNF107, HIRA, NCOA6, MAP1A, CCDC9, SYMPK, SLC38A7

Column: pcbi.1010761.s009.xlsx-Fib_GEMs-V4047
Genes (16): A2M, S100A2, RBM14, TUBB, TMEM167B, CWC22, VPS13D, CD83, DHX37, BCAS3, HAUS3, DNAJC13, STIM1, SERF1A, NLRX1, ACYP2

Column: pcbi.1010761.s009.xlsx-Fib_GEMs-V4048
Genes (18): MTO1, UBE4B, SECISBP2L, CERT1, VPS45, DTX3, THBS2, E2F3, FCF1, ADARB1, TAF1A, SMCR8, SLC38A9, CD59, GNB4, TBKBP1, EPG5, ADAMDEC1

Column: pcbi.1010761.s009.xlsx-Fib_GEMs-V4049
Genes (18): GPR137B, USP35, THY1, TMEM120A, DOT1L, PRDM8, GGA3, ENO3, PDE7A, UAP1, GJB2, RAMP3, CNNM2, CYSLTR2, ERAP1, ZCCHC8, ARHGAP35, KRT18

Column: pcbi.1010761.s009.xlsx-Fib_GEMs-V4050
Genes (14): STK32C, RAP1GDS1, RGS16, E2F3, UBA1, GADD45A, ATR, NAA25, TMEM131, ACSF3, EXOC8, PRRT3, CPNE8, FOXJ3

Column: pcbi.1010761.s009.xlsx-Fib_GEMs-V4051
Genes (19): CXCL13, CUX1, HYCC2, ABCC1, PDIK1L, LTC4S, RPAP2, NOTCH1, DUSP14, LIPT1, UBN2, MCF2L2, TBC1D14, H3C10, CTSL, MAP3K14, FANCB, FADS3, RCSD1

Column: pcbi.1010761.s009.xlsx-Fib_GEMs-V4052
Genes (19): ZCCHC3, NCF4, PCNA, RELL2, RNASEL, ITGA10, GEMIN7, PHKG1, GMEB1, PAEP, MCM9, FZD10, NIN, FAAP100, PROSER1, CDKN2A, UBASH3B, RBM14, IL32

Column: pcbi.1010761.s009.xlsx-Fib_GEMs-V4053
Genes (16): SMAD4, HARBI1, METRNL, LAMA3, MIIP, L3MBTL3, ARHGAP12, ZNF525, SP140L, SOBP, ARL14EP, TAF6L, TMEM176A, ATP11A, MAP4K2, RNF6

Column: pcbi.1010761.s009.xlsx-Fib_GEMs-V4054
Genes (15): PIK3CB, CCDC186, CCNG2, PTPRJ, TMEM255B, DSC2, CPE, METTL4, DDX10, PDE4A, ATF5, TTC31, INPP4A, ZSWIM9, INTS15

Column: pcbi.1010761.s009.xlsx-Fib_GEMs-V4055
Genes (18): ABCA1, BTN3A3, WASHC4, CEBPB, ADAM28, ALOX5, UVRAG, SIPA1L1, NEO1, SDCBP2, PIK3CD, VPS54, RAB24, THRA, ABR, PTPRS, TGFA, IL1R1

Column: pcbi.1010761.s009.xlsx-Fib_GEMs-V4056
Genes (17): ERCC5, FAM193A, EXOG, ZCCHC18, ARL4C, ZNF517, NRP1, HES1, KCTD2, CASP10, CSAD, ARMC7, CFH, BDP1, ADPRH, ARL17B, MFAP2

Column: pcbi.1010761.s009.xlsx-Fib_GEMs-V4057
Genes (17): CYB561D2, CMIP, SLC43A1, ARL8B, ARSG, BICRAL, PGD, SKIC2, GTF2H2, BANP, UBXN7, SCG5, CYB5D2, TIAM1, TRIM23, TMEM267, DYRK1B

Column: pcbi.1010761.s009.xlsx-Fib_GEMs-V4058
Genes (13): FTL, ZNF234, SOD2, PEX1, KLF12, ISG20L2, C2CD5, PMAIP1, HBEGF, KDM4C, SHPRH, OAS2, CCDC186

Column: pcbi.1010761.s009.xlsx-Fib_GEMs-V4059
Genes (19): MGLL, IRF8, SH3YL1, MED1, CARD11, GPRC5A, LYAR, ZFAND2A, APOBEC3C, SYNGR1, BAHD1, OTULIN, MEST, LY6K, RNF138, ZBED6, RRP12, EGFL7, ANKAR

Column: pcbi.1010761.s009.xlsx-Fib_GEMs-V4060
Genes (17): NGDN, IRAK3, E2F3, GPRC5A, TTC31, OSCAR, SMPD3, MAN1A1, PDE6B, ANKRD44, GNG8, FCHSD2, HMGB2, MGRN1, CCNT2, TRIOBP, LSR

Column: pcbi.1010761.s009.xlsx-Fib_GEMs-V4061
Genes (17): TAPBPL, NRAS, FRMD4B, RBM45, TSC1, CLDN5, LILRB4, PDLIM3, CHRNA1, NXPE3, TGFA, MARCKS, KRT16, FRYL, RFLNB, ZC3H12A, RFXAP

Column: pcbi.1010761.s009.xlsx-Fib_GEMs-V4062
Genes (16): NIBAN2, PTGER4, LILRA6, ENO2, C1QTNF3, LAIR1, FEZ1, CCL23, DDX19A, CALHM6, PLEKHN1, MAML2, KANSL3, ARIH2, IGFBP4, TCFL5

Column: pcbi.1010761.s009.xlsx-Fib_GEMs-V4063
Genes (18): GNL3L, DMXL2, ZNF524, PAQR6, KRT16, CC2D1A, MDC1, CHMP7, GPR65, ASB8, C2orf42, SMG5, TACSTD2, FDXACB1, TOR1AIP1, FMR1, DCP2, ARHGAP17

Column: pcbi.1010761.s009.xlsx-Fib_GEMs-V4064
Genes (18): MED16, NR2F1, ZBTB26, TSPAN1, SAMD9L, DKK3, TPM1, BRF1, PAPPA, USP22, GAB2, CHKB, ZNF844, GRK3, YBEY, DDX39B, ZNF354B, HSPA6

Column: pcbi.1010761.s009.xlsx-Fib_GEMs-V4065
Genes (18): IFITM3, SYNC, CRTAM, CSAD, PRPF39, RUNX1T1, TTC13, PRR7, BCLAF3, SLPI, ARHGAP11B, PPP1R21, MFAP2, FBXO34, SIN3A, TSHZ2, MROH8, TMEM100

Column: pcbi.1010761.s009.xlsx-Fib_GEMs-V4066
Genes (18): RBM34, NDOR1, ACLY, ABHD5, ZNF33A, RASGRP1, SSBP2, RBM12, MICA, CPNE8, APP, GKAP1, AP3M2, PLAT, GLIPR2, FYRD1, RANBP10, GTF2IRD2

Column: pcbi.1010761.s009.xlsx-Fib_GEMs-V4067
Genes (17): CCN1, KCNA3, ZFP62, ACAD8, ITGA2, KIZ, CHN2, AMPD2, LMNA, NT5C2, INPP4A, ATP6V0A2, ZNF25, CEP162, TWIST2, PTPRG, ZNF280D

Column: pcbi.1010761.s009.xlsx-Fib_GEMs-V4068
Genes (18): NNT, APOBEC3G, GPD1L, CENPL, FAM91A1, HSPH1, NSUN3, ZNF397, ANKRD52, KCTD21, PACS1, AP3M2, FAM8A1, GALNT7, PRPS1, AP4S1, EFHC1, ULK4

Column: pcbi.1010761.s009.xlsx-Fib_GEMs-V4069
Genes (15): DCP1B, RNF144B, SYNM, ABI3BP, FAS, CHFR, KLHL17, MYL5, NCAM1, MED26, ZNF551, SNX30, RPS6KB1, SH2B1, CPNE8

Column: pcbi.1010761.s009.xlsx-Fib_GEMs-V4070
Genes (18): PIAS3, ZEB1, CHSY1, PECR, EXOC8, KRT81, USF1, ITFG1, INTS15, ZNF430, CAVIN3, MAN2A2, USP35, ADIRF, DPF2, RAB27B, SSBP2, TRAF5

Column: pcbi.1010761.s009.xlsx-Fib_GEMs-V4071
Genes (18): MYBL2, ABCA5, SLC27A3, LRRC14, UBXN2B, ZCCHC10, MYC, PANK2, HELB, LRRC32, ASAH1, MAVS, IDO1, ZNF16, SUGP2, CSTF2T, PLEKHA2, ASF1A

Column: pcbi.1010761.s009.xlsx-Fib_GEMs-V4072
Genes (16): SLC7A7, TYMP, H1-4, ALG6, ERCC6L2, CRIP2, FMO4, TTF1, ASAH1, ZBTB7B, PDPR, HFE, RBM26, THSD1, BRD1, RNF122

Column: pcbi.1010761.s009.xlsx-Fib_GEMs-V4073
Genes (16): SLC60A2, TRANK1, ASB1, HAUS2, AKR1B10, PTGS1, CNBD2, TUBB4B, DAPL1, TBC1D19, HIF1AN, EXOC4, KCTD13, GALNT7, HIP1, YLPM1

Column: pcbi.1010761.s009.xlsx-Fib_GEMs-V4074
Genes (19): GRAP, FAM78A, SLK, ZNF75A, CCSAP, MAD2L1, ZNF440, NAF1, TUT7, SPRTN, KLF4, GJA1, KMT2D, BOD1L1, PROX1, ZNF526, LAMA4, SHROOM1, FCSK

Column: pcbi.1010761.s009.xlsx-Fib_GEMs-V4075
Genes (17): ADTRP, SLC25A24, STYX, TRAK2, SNED1, WDR44, ADGRE1, HSPA1A, SARM1, PDE4D, BLOC1S3, IFI44L, RIC3, PAEP, GCC1, SFRP1, IER5

Column: pcbi.1010761.s009.xlsx-Fib_GEMs-V4076
Genes (17): ATP6V0A2, CCL7, ZNF354B, RNF144B, USP25, SLC6A6, CENATAC, TRIM8, ACKR4, LPCAT1, SORT1, TCOF1, CLDN4, CWF19L2, ZNF184, ZDHHC2, PHC1

Column: pcbi.1010761.s009.xlsx-Fib_GEMs-V4077
Genes (17): ARIH2, SMCR8, ATG2A, SHPRH, PPIL2, DGAT2, ULK4, CBFA2T3, GRB10, SPIDR, CDK17, RFX3, ZNF506, SAMD9L, ZNF644, NDST2, IPCEF1

Column: pcbi.1010761.s009.xlsx-Fib_GEMs-V4078
Genes (18): DAAM1, VNN2, OLFM2, SUPT20H, SGIP1, AMT, HSF4, BLVRB, KDM7A, FAM53B, CBLL1, ATP2B1, ZDHHC6, DSC2, LYST, SCAF8, TPCN2, DNAAF9

Column: pcbi.1010761.s009.xlsx-Fib_GEMs-V4079
Genes (17): FZD3, STRADB, EGR2, GREM1, FAM43A, SLC30A4, CAV1, ERAP1, N4BP3, APOBEC3A, CUL5, JSRP1, XRRA1, HSP90AA1, NXPE3, NAIF1, RBMXL1

Column: pcbi.1010761.s009.xlsx-Fib_GEMs-V4080
Genes (16): CLCN7, ZNF785, COL5A2, PLAGL2, SUPT20H, ABRAXAS1, PPP3R1, RIN3, ABCG1, C17orf67, PRR14, FMO4, RGS4, LCOR, IGFL2, RHOT1

Column: pcbi.1010761.s009.xlsx-Fib_GEMs-V4081
Genes (17): OCLN, ZDHHC17, SNX14, CCDC142, TSLIG3C, GDPD5, ZBTB38, IGIP, EP400, CCDC186, MAP3K1, C2orf68, KCNG1, POLD4, SMARCA2, NUPR1, TACC3

Column: pcbi.1010761.s009.xlsx-Fib_GEMs-V4082
Genes (18): AFF1, PLEKHM1, CEP192, PRMT7, MTMR10, ATP6V0A1, EHMT2, RGCC, ACLY, TSC1, KCTD20, PITX1, METAP1D, SNTB1, RANGRF, METTL18, MPZL2, PCOLCE

Column: pcbi.1010761.s009.xlsx-Fib_GEMs-V4083
Genes (16): OTUD7B, INPP5K, PLCG1, CD34, ZNF180, PPTC7, P2RX7, FABP4, CAPN7, SLC8B1, FAM221A, PRRT2, CCND1, IGF2, PPM1K, SOCS1

Column: pcbi.1010761.s009.xlsx-Fib_GEMs-V4084
Genes (17): CFAP410, TMEM144, EMP1, HDAC10, DNAJC10, HDIP1, VPS11, TMEM176A, SLC16A10, ARHGAP19, ZNF680, KLHL25, TSLIG3C, CD300LF, NECTIN2, IRF8, CHIC1

Column: pcbi.1010761.s009.xlsx-Fib_GEMs-V4085
Genes (14): DKK1, DNAJB1, EPHA2, C11orf71, ZNF257, FSTL1, INTS15, CNOT6, ARHGAP12, HSPH1, KLHL27, SUMO4, SYNE3, AVL9

Column: pcbi.1010761.s009.xlsx-Fib_GEMs-V4086
Genes (18): RAPGEF1, LMO2, SSH1, FCHSD2, BCAS4, RELT, ZNF500, ZMYND8, MAPDA, TRAF3, ALG11, FAM221A, IFI27, WWC3, CMTM4, COL8A1, FAM117B, RFXAP

Column: pcbi.1010761.s009.xlsx-Fib_GEMs-V4087
Genes (19): USP12, WDR54, SCAMP4, ZNF540, ATXN2L, ECD, FBXO3, ZNF518A, ADAM19, LPGAT1, PTX3, USP6, S1PR1, ZNF76, MMGT1, ARL8A, ZNF699, CCDC18, NBN

Column: pcbi.1010761.s009.xlsx-Fib_GEMs-V4088
Genes (18): KBTBD7, MLYCD, SCAI, BBIP1, ALDH3B1, HMGCR, PIK3CB, PRKACA, PTGDR, CCDC91, HPS3, ZNF280D, NUDT19, EMILIN1, SMOX, PPM1F, RFX2, TRAPPC11

Column: pcbi.1010761.s009.xlsx-Fib_GEMs-V4089
Genes (17): ITGAM, ARID4A, ATP9B, XKR8, LASP1NB, TBC1D24, SLCO2A1, BTN3A3, RIC1, MAPKAPK2, EXOC6, ZMIZ1, DOP1A, ZDHHC6, N4BP2, D2HGDH, CUTC

Column: pcbi.1010761.s009.xlsx-Fib_GEMs-V4090
Genes (15): CAVIN1, RASA4, LMO7, CPNE8, TRAPPC9, RAD51D, TMEM86B, MED23, TRAF5, NPLOC4, MMP1, C2CD2L, PIP, MNT, SNX9

Column: pcbi.1010761.s009.xlsx-Fib_GEMs-V4091
Genes (18): TPP2, PRDM15, EPS15L1, LRRC27, FRS3, SLFN13, ZNF263, TTYH3, HARBI1, ANKRD36B, KCNG1, RFLNB, F8A1, COL13A1, LRRK2, PDGFRA, TNFRSF21, KCNK6

Column: pcbi.1010761.s009.xlsx-Fib_GEMs-V4092
Genes (16): ZSWIM8, CENPC, UNK, CDKAL1, ZNF222, TMEM86B, ZNF528, LFNG, PEAR1, PIAS2, NHLRC4, CSAD, ZCCHC3, SFRP2, ATG16L1, PLVAP

Column: pcbi.1010761.s009.xlsx-Fib_GEMs-V4093
Genes (18): GSTM3, RAP2C, INPP4A, CD33, FAR2, ARMH3, RDH11, CXCL9, NPHP3, TRUB1, LRP3, SLC2A14, TAGLN, SETD5, MICA, METTL18, KCTD12, MAN2B1

Column: pcbi.1010761.s009.xlsx-Fib_GEMs-V4094
Genes (17): DAB2, EFEMP1, CLN8, ATXN7L2, CWF19L2, RNPC3, ECD, NAP1L2, BMI1, PPM1L, DCAF16, MID1IP1, SCAPER, LIPA, BCLAF3, MYLIP, ZIK1

Column: pcbi.1010761.s009.xlsx-Fib_GEMs-V4095
Genes (16): MMD, TSPAN32, EML3, NUDT7, LIMD1, ALG6, RNF214, SYT5, TGFBR1, DTX3L, UVRAG, PDGFB, POLH, CHFR, TRPS1, PRR14

Column: pcbi.1010761.s009.xlsx-Fib_GEMs-V4096
Genes (17): TMTC2, ACKR1, PTP4A3, KLHL18, GJA1, C19orf33, PI4KA, TNFSF12, KIAA0232, REM2, FBLN7, ATE1, NUP50, KDM4B, ITM2C, TLR2, EHMT2

Column: pcbi.1010761.s009.xlsx-Fib_GEMs-V4097
Genes (19): SAMD4B, MT1F, ABHD5, JMJD6, GOLGA4, FAM13A, MAGEH1, KANSL1L, SACM1L, ID3, PRICKLE4, ANKZF1, TRPM2, TOX2, HELZ2, DMXL2, TSPAN7, CYSLTR1, SLC33A1

Column: pcbi.1010761.s009.xlsx-Fib_GEMs-V4098
Genes (17): ASNSD1, GPR137B, STIM1, KYNU, RAB27B, HLX, PTN, AMDHD2, ZNF669, RRN3, RFESD, EXOC6, RUNDC1, PDK1, NPRL2, KBTBD7, CARMIL2

Column: pcbi.1010761.s009.xlsx-Fib_GEMs-V4099
Genes (13): MAGEH1, TMEM91, CD81, CITED2, BCL9L, VMAC, PPM1K, SLC8B1, PKIG, EML4, ECD, CEMIP, PRR5

Column: pcbi.1010761.s009.xlsx-Fib_GEMs-V4100
Genes (16): H2BC21, NHSL2, SMC1A, FGFBP3, CRIP2, NDRG2, RXRA, GAB3, SLC35E2B, ENPP2, CMIP, GBP5, OAF, BRD1, DLL4, ZNF92

Column: pcbi.1010761.s009.xlsx-Fib_GEMs-V4101
Genes (17): ABHD3, CRTC1, HTT, CLK4, MEF2A, VPS50, SGSM2, RNF216, ZNF12, RPS3A, GPR65, SEC24B, STXBP5, PALM, IL1RN, KIAA0513, TOX2

Column: pcbi.1010761.s009.xlsx-Fib_GEMs-V4102
Genes (17): ALG12, ZNF707, MYBL2, ZNF83, SMAD1, DOCK5, ANGPT2, CNN3, AMN1, PIDD1, RFTN1, HACE1, TCF7, SLC71A2, P4HA1, H2BC21, SLC35E2B

Column: pcbi.1010761.s009.xlsx-Fib_GEMs-V4103
Genes (18): SMG6, ZNF48, LRIG1, USE1, ZBTB48, PPP1R21, CHST2, HBB, IRS2, PAPOLG, POLG2, ANGEL2, SIN3A, ORAI2, ZNF891, ZNG1E, ZNF316, EEF1G

Column: pcbi.1010761.s009.xlsx-Fib_GEMs-V4104
Genes (16): ZNF668, KLHL9, MLLT3, RIPK2, NAGA, SIRT1, LSM14B, BLTP3B, RGPD5, IKBKB, BCL2, ASF1A, INTS1, SHLD1, PDP1, CEP78

Column: pcbi.1010761.s009.xlsx-Fib_GEMs-V4105
Genes (18): SEMA4F, DIABLO, MTMR11, ZNF529, KCTD13, SECISBP2L, SPTY2D1, NEDD1, ADPRM, GCHFR, MED26, SUPT3H, ATE1, ZNF548, ARL8B, FMNL3, SENP3, SLC16A4

Column: pcbi.1010761.s009.xlsx-Fib_GEMs-V4106
Genes (16): CBLB, TBP, UGCG, ZNF414, CCDC80, SACM1L, RPAP1, FUT8, PSMA6, MTMR3, PHLDB3, BEND7, DEPP1, KPNA2, TSC2, PUS10

Column: pcbi.1010761.s009.xlsx-Fib_GEMs-V4107
Genes (17): SERPING1, SNCG, UACA, GSR, ITGB4, FTH1, HBEGF, ITM2A, QTGAL, SMCR8, RC3H1, RHOT1, HPS1, CHD3, BTLA, S100A12, PAPOLG

Column: pcbi.1010761.s009.xlsx-Fib_GEMs-V4108
Genes (18): CHMP7, CTC1, AKAP11, MLLT6, CENATAC, FADS3, PIK3CB, ADHFE1, HSP90AA1, ZNF587B, ZNF573, FMOD, ZNF117, TTL, NADK, CASP2, FBN1, RBMXL1

Column: pcbi.1010761.s009.xlsx-Fib_GEMs-V4109
Genes (18): AGO4, CBLL1, POLR2M, DUSP16, CCPG1, SYNC, ARAP3, NBPF20, ANKRD28, MT1E, PTPN22, FGL2, VAMP4, NEIL2, CALML3, INPP5F, TOP3A, EXOC4

Column: pcbi.1010761.s009.xlsx-Fib_GEMs-V4110
Genes (19): NIBAN2, ZNF708, DZIP3, SRRT, FADS3, MTFP1, PBX2, DCAF1, PIK3C2A, ZNF682, RDH10, SPATA33, SNCG, SLC7A11, TMEM244, RERE, ACTC1, U2AF1L4, CIDEB

Column: pcbi.1010761.s009.xlsx-Fib_GEMs-V4111
Genes (18): MYL5, SPHK2, BEND7, MGA, NXPE3, ELF3, C1R, C1orf174, AHR, GCA, N4BP1, RNPC3, TP53INP1, ZNF585B, KLF9, HECTD4, IDE, CEP128

Column: pcbi.1010761.s009.xlsx-Fib_GEMs-V4112
Genes (17): ITIH5, ZEB2, TAF6L, BAG5, SLC18A2, OSTM1, EPB41, USP53, TIMP1, BMPR2, MDM4, DHX34, SETBP1, IL6ST, OGG1, SHLD2, MAOB

Column: pcbi.1010761.s009.xlsx-Fib_GEMs-V4113
Genes (17): KIAA0513, SF3A1, RRAS2, PHAF1, SPTBN1, LRRC8B, NLK, LRIG2, OGG1, SLC25A30, MTO1, GPANK1, ELMO1, ZNF641, DIRAS3, ENTPD4, AXIN1

Column: pcbi.1010761.s009.xlsx-Fib_GEMs-V4114
Genes (16): ARRDC3, CFD, PLEKHF2, LPCAT2, FBXO46, RGS18, APOA1, CA2, AJM1, RFX1, ACE, PPP1R9B, LENG8, NCF1, SENP1, NFATC2

Column: pcbi.1010761.s009.xlsx-Fib_GEMs-V4115
Genes (17): ATG16L1, KRABD5, PCYT2, TMEM200A, C1S, SAMD10, SSX2IP, SKIC2, LIF, TMEM167B, OPRL1, PELI3, MAN1A1, TFDP2, LYST, FLVCR1, GPRASP1

Column: pcbi.1010761.s009.xlsx-Fib_GEMs-V4116
Genes (19): F5, PHF6, MNDA, TARS3, PROB1, PEX39, INAFM1, LRRC75A, PTGDR, SKIC2, PDE12, ME2, USP25, AMN1, PHF7, ZNF148, TOB2, CHI3L2, FAAP100

Column: pcbi.1010761.s009.xlsx-Fib_GEMs-V4117
Genes (18): MTA2, TTC39B, HPGD, ZNF395, CLN8, PRKAR2B, TFF3, NSUN3, NUP153, OTULINL, TBK1, CCSAP, CRISPLD2, STK36, MAU2, RUBCN, WDR26, CHI3L2

Column: pcbi.1010761.s009.xlsx-Fib_GEMs-V4118
Genes (17): VPS50, STYX, ZNF813, MLXIP, RPAP1, NCF2, CYTH3, ENPP2, CCDC142, LAMP3, TSLIG3B, ERO1A, KDM4B, SDR42E2, FICD, RASA2, DNAJC5

Column: pcbi.1010761.s009.xlsx-Fib_GEMs-V4119
Genes (16): ANKRD35, SENP7, ZSWIM8, ADAMTS5, RTP4, IRF8, PDE7A, PEX1, YTHDC2, RNF169, LRCH3, CCNB1, NECAP1, FXYD6, GMFB, CCDC136

Column: pcbi.1010761.s009.xlsx-Fib_GEMs-V4120
Genes (18): POM121C, SAMD8, CES2, MFHAS1, HSPG2, ANKRD35, MAP1LC3A, SMIM5, IER5, RBKS, THADA, ZNF318, ZNF780A, TFE3, KCNJ2, VPS13A, FTL, WASHC4

Column: pcbi.1010761.s009.xlsx-Fib_GEMs-V4121
Genes (17): RALGDS, ZNF419, KANSL2, ZNF700, MR1, TUBD1, TUG1, ATP1A3, CLDN4, TCHP, OGG1, ZNF514, S100A13, CKAP4, MCM5, VPS33B, ZNF668

Column: pcbi.1010761.s009.xlsx-Fib_GEMs-V4122
Genes (18): EGR3, COA6, PPP2R5A, PRKD3, RAB2B, OXNAD1, SULT1A1, TRIP12, PRRC2A, SFXN3, HACD4, ZNF699, AGO1, CASC3, CERK, DIABLO, TUBE1, PTTG1

Column: pcbi.1010761.s009.xlsx-Fib_GEMs-V4123
Genes (16): ZNF8, PLEKHN1, PHKA2, MGRN1, APOE, DHX38, ZNF814, DPP8, PTER, ERO1B, PABPC3, HENMT1, N4BP2, AMDHD2, FBXW4, FBXW7

Column: pcbi.1010761.s009.xlsx-Fib_GEMs-V4124
Genes (16): GPR146, PLA2G6, NR4A2, LRRC32, ETV3, TNS2, EIF5AL1, GHRL, PLCG1, VPS54, CFAP410, COL8A1, NUP43, PSMA6, ARHGEF9, NOSTRIN

Column: pcbi.1010761.s009.xlsx-Fib_GEMs-V4125
Genes (17): GNG11, MFAP2, ASPSCR1, LGMN, STAT4, UNKL, CCL22, GRAP, PLAC8, SHTN1, BCAM, SETD6, IGLL5, MSC, TIGD7, CENPC, ATXN3

Column: pcbi.1010761.s009.xlsx-Fib_GEMs-V4126
Genes (18): RAB11FIP1, OPN3, TRIM35, NIBAN2, MBD6, GM2A, TNFRSF10A, ITGA4, THAP2, MAP7D3, SLC35E2B, RARRES1, ATXN7L1, CCL4, ENTPD1, DNAJC13, KLHL8, TRAFD1

Column: pcbi.1010761.s009.xlsx-Fib_GEMs-V4127
Genes (15): PRR14L, TP53INP2, SENP7, ZNG1E, PID1, COL9A3, ZRSR2, ZNF77, IP6K1, LEPR, NBPF11, APP, IGF2R, PDP1, ZNF284

Column: pcbi.1010761.s009.xlsx-Fib_GEMs-V4128
Genes (16): SERPINH1, HELLS, HENMT1, PDP1, RAB9A, MYLIP, METTL4, NFIL3, PPFIA1, KRT14, DCLRE1C, ERAP1, MTRFR, RCBTB1, LRRC7, COL1A1

Column: pcbi.1010761.s009.xlsx-Fib_GEMs-V4129
Genes (18): RANBP6, CEP170, KLHL6, PANK2, MFAP4, RNF130, SPRR2F, IL36G, YBX3, QRICH1, SLC35E1, HELB, RALGAPB, LRBA, NEU3, ATXN1L, NAMPT, SLC30A4

Column: pcbi.1010761.s009.xlsx-Fib_GEMs-V4130
Genes (18): STAM, RIMKLB, CRCP, PMEPA1, MCOLN1, SIMC1, CLDN14, PLAC9, ZNF445, MNMIP1, SOS1, PHF12, STX12, ERCC6, CALHM2, GABBR1, RNF138, SETD7

Column: pcbi.1010761.s009.xlsx-Fib_GEMs-V4131
Genes (16): ATP10A, KYAT1, ARRB1, ZBED6, CHST2, TK2, AMPD2, KLHL15, GTF3C1, THBS2, LRRC32, WDSUB1, ABCD1, SECISBP2L, DBF4, KLHL3

Column: pcbi.1010761.s009.xlsx-Fib_GEMs-V4132
Genes (18): SGSM3, MAD2L1, ATF7IP, ZNF624, UBLCP1, GCHFR, REC8, MID1IP1, IGFBP7, TTC32, KCNN4, ZBTB40, STAT2, MTM1, CEACAM6, DHX58, MAVS, CAVIN1

Column: pcbi.1010761.s009.xlsx-Fib_GEMs-V4133
Genes (19): STRN, DERL3, MAL2, DSG3, WDR89, ZNFX1, CCDC3, PLCXD1, GSTP1, ANKRD36C, LYN, NEU1, PPP1R3E, SBSN, CLCN5, RRP12, ITGA2, COL5A2, ABHD5

Column: pcbi.1010761.s009.xlsx-Fib_GEMs-V4134
Genes (17): SLC39A10, UMAD1, PRCD, SGK3, AQR, SH3YL1, ERN1, TM7SF2, RXRB, HAL, CASD1, USP32, CCDC88A, EED, MMP11, TENT4A, ISG20L2

Column: pcbi.1010761.s009.xlsx-Fib_GEMs-V4135
Genes (12): FMO5, BMP2K, PLAG1, P4HTM, ARHGEF6, SOS1, ZNF567, ULK3, SNX10, UBR5, BEST1, SMARCD3

Column: pcbi.1010761.s009.xlsx-Fib_GEMs-V4136
Genes (16): ZNF335, RAB1B, VCAN, MTUS1, SWSAP1, DRC12, BCO2, ZNF124, TMEM135, CPD, DRC8, GAB3, GIGYF1, DDX51, MALT1, COL4A2

Column: pcbi.1010761.s009.xlsx-Fib_GEMs-V4137
Genes (19): ASXL1, MAP3K5, ANKRD52, LCOR, SMG7, ATOSA, OSBPL10, NUP50, HSD11B1, TULP4, TMEM156, SEC24B, LRRC58, THRA, HUWE1, RAB11FIP4, ORC4, USP24, FN1

Column: pcbi.1010761.s009.xlsx-Fib_GEMs-V4138
Genes (15): RREB1, ACOT7, HTRA1, TNIK, ZNF280C, STAT5A, KAT7, AGO1, SLC40A1, NGDN, PANK3, ZNF234, TMEM62, THBS2, SYNC

Column: pcbi.1010761.s009.xlsx-Fib_GEMs-V4139
Genes (17): TBCCD1, TMEM204, LRIG2, PTGDR, CHST15, ANKFY1, SLC22A15, VPS11, ZNF814, SAMD8, PDGFA, RSAD1, KANK3, GJB6, BICRAL, SIN3B, TMEM176A

Column: pcbi.1010761.s009.xlsx-Fib_GEMs-V4140
Genes (17): WASHC4, TYROBP, ZNF692, ACBD4, CNBD2, TUBGCP6, ZNF100, SORL1, METTL22, RIPK3, FBF1, GTPBP1, FAABTP, BNIP3L, HBEGF, NSUN5, ABRAXAS1

Column: pcbi.1010761.s009.xlsx-Fib_GEMs-V4141
Genes (16): INPP5A, COL6A1, ICAM1, TMCC3, RNASE6, PLAGL2, VPS18, LETM2, ZNF217, PLBD1, GZF1, SLF1, SSBP2, ZSWIM4, RAB2B, ZNF148

Column: pcbi.1010761.s009.xlsx-Fib_GEMs-V4142
Genes (16): DRAXIN, APBA2, ANGEL2, CCNT1, RGP1, ORC2, JUP, RUFY2, FANK1, ZNF383, TBXAS1, FUCA1, AP5Z1, LHPP, ZNF808, FAM174B

Column: pcbi.1010761.s009.xlsx-Fib_GEMs-V4143
Genes (18): ATOSB, ALDH3B1, VPS54, RHPN1, FAAP100, CORO1C, RDH5, MR1, LYRM1, ZNF480, SLC4A7, FCRLB, CLIP4, THY1, LAPTM4A, PRKCA, ABCG1, ZNF783

Column: pcbi.1010761.s009.xlsx-Fib_GEMs-V4144
Genes (18): HGF, DGLUCY, GCNT4, USP18, TTC21A, FCER1A, RIN2, PPP1R15B, TPRG1, ETNK1, MMP2, CHUK, FUT8, CLDN10, DUSP1, PTPRJ, KIF3A, TIFA

Column: pcbi.1010761.s009.xlsx-Fib_GEMs-V4145
Genes (18): SFMBT2, IFT38, ANKH, ACSL1, NPC2, YJEFN3, CPAMD8, SFI1, CXCL10, ARHGEF40, ZNF467, MBOAT7, ZNF778, KLF5, CD160, LPGAT1, TNFAIP6, ITGB8

Column: pcbi.1010761.s009.xlsx-Fib_GEMs-V4146
Genes (17): UPF3B, KLHL9, HUS1, FRY, STXBP3, S1PR3, KIAA1328, USP18, TMEM65, ECE1, KLRD1, CLCA2, ASPHD2, UBOX5, POGK, HHEX, DGCR8

Column: pcbi.1010761.s009.xlsx-Fib_GEMs-V4147
Genes (17): INKA2, BLTP1, BBC3, ZNF420, ZNF544, TUBGCP5, EAF1, RIT1, LRRC2, SCYL2, NPIPB5, KBTBD3, FKRP, ZBTB22, CD5, MED13, TAGAP

Column: pcbi.1010761.s009.xlsx-Fib_GEMs-V4148
Genes (16): SYT5, PHLDA2, ZFP91, TADA2B, CCR2, BATF, DNAJC5, CSF1, CIDEB, SUPT3H, ANKRD13A, ZNF546, MMS22L, ZNF563, UBR1, ZNF429

Column: pcbi.1010761.s009.xlsx-Fib_GEMs-V4149
Genes (15): CUL3, CLK4, RFX3, UPP1, TTPAL, LY6K, TADA2B, EXTL3, FBXO31, USP7, FAM110A, MRPL53, FBXO34, PGAP1, ATXN7L1

Column: pcbi.1010761.s009.xlsx-Fib_GEMs-V4150
Genes (17): SMKR1, DDIT3, TSLIG3C, EXOC3, KCTD7, RNFT1, PTER, RASA1, SORL1, CCDC184, DSTYK, UBOX5, ERN1, PIGA, USP18, ZNF25, OAS3

Column: pcbi.1010761.s009.xlsx-Fib_GEMs-V4151
Genes (18): DUSP1, RPS29, ATP11B, TRMT6, ACADSB, VPS13B, SERPINB4, ASXL2, TENT4B, BRF1, ZBTB33, KDR, NAB1, ERMN, ALDH5A1, CTBP2, ANO9, INPP4A

Column: pcbi.1010761.s009.xlsx-Fib_GEMs-V4152
Genes (19): LRRC8D, ATG13, ZNF865, NCOA6, TSPYL4, ZNF430, HENMT1, SLC46A3, CAPN12, LRRN3, SLCO3A1, CHMP7, ATP11A, FLVCR1, PILRA, RBM41, KDM2B, METTL4, CRKL

Column: pcbi.1010761.s009.xlsx-Fib_GEMs-V4153
Genes (18): RANBP10, LRIG1, SNED1, MBOAT7, WNT5A, DSE, TRANK1, ZNF10, YY1AP1, GCNT4, ZNF790, ZNF257, PRMT9, INKA2, CYTH3, SENP3, STAM, ORC2

Column: pcbi.1010761.s009.xlsx-Fib_GEMs-V4154
Genes (18): EGLN3, RPS6KA4, PRRC2A, LARP4B, HSPB1, NUDT19, ZNF624, SENP7, FAM13A, FOLR2, RAD54L2, KCTD13, AKT2, DUOX1, PROSER1, NICN1, PCSK1N, RNF214

Column: pcbi.1010761.s009.xlsx-Fib_GEMs-V4155
Genes (18): COL3A1, USP32, ABI3BP, ZMAT3, RNF138, PDGFRB, VCAM1, EGFL7, APOBEC3D, MED13L, NSUN6, TSC22D2, CSTA, SDC4, TBC1D9, SETD4, RAB30, AP1S3

Column: pcbi.1010761.s009.xlsx-Fib_GEMs-V4156
Genes (17): NR1D2, SPTBN1, HYCC1, RABL2B, TM4SF1, ZNF567, CD81, PLB1, CHST2, SIK3, RAB33B, HYPK, SBF1, PECR, NFKB1, PHTF1, VIM

Column: pcbi.1010761.s009.xlsx-Fib_GEMs-V4157
Genes (17): MEFV, RNF214, SH2B3, XPA, CST1, MT1G, ACSS1, AP1G2, RNF122, ZNF84, EPC2, TMED5, MTMR11, ZCCHC3, CTC1, ADGRF5, PTPN9

Column: pcbi.1010761.s009.xlsx-Fib_GEMs-V4158
Genes (16): ANGPTL2, RGS1, CAPS, TMF1, DENND10, KDM2B, SCIMP, G2E3, HYAL2, ACACB, PCYT1A, NCOA2, ST3GAL6, AURKB, PECR, ASB7

Column: pcbi.1010761.s009.xlsx-Fib_GEMs-V4159
Genes (16): OBI1, INSR, CHST2, SF3A1, ADA, KANSL3, CERK, FBXO44, IGHMBP2, TMTC2, HNMT, MYBL2, ADAM28, LEMD3, SESN2, HACE1

Column: pcbi.1010761.s009.xlsx-Fib_GEMs-V4160
Genes (18): TRUB1, DCAF1, RNF138, NFKB1, ZNF461, NAPEPLD, SETD7, SESN2, MAST4, NOL10, B3GNT2, OTUD3, RPS6KC1, SFT2D2, PYGL, THBS1, VPS41, IRF4

Column: pcbi.1010761.s009.xlsx-Fib_GEMs-V4161
Genes (15): NUDT19, CDH11, BTN3A1, EGFL7, MBD5, TRIM35, RIGI, RFFL, HNMT, GBP3, NCF4, RBM27, PEX6, ZSCAN16, COL8A1

Column: pcbi.1010761.s009.xlsx-Fib_GEMs-V4162
Genes (14): SH2D3A, HSPA1A, MEST, MIIP, IFIT3, ZNF251, MKI67, ARIH1, SMCR8, LGALS1, RASA1, SWAP70, BRD1, CCDC152
